Source: Rummagene, which extracts columns of genes from supplementary tables. Genes are given as human symbols even where the study used another organism, and not in the table's order.

Genes (11): ABCA1, ABCG1, ABCG4, APOE, GAPDH, NR1H3, SREBF1, SREBF2, STARD3, STARD4, STARD5
Column: cs1190265.nxml--Gene
Caption: at 60 °C, with status at 50 °C. Primers and probes are given in **Table 1**  Sequence of primers and probes used to quantify mRNA by PCRNR1H3 encodes LXRαSTARD3STARD4STARD5ABCA1ABCG1ABCG4APOENR1H3SREBP1SREBP2GAPDH

Paper: PMC2891001
